Paper: PMC12128863
Gene lists read by software from the paper's tables and supplementary files (Rummagene). Names were converted to human gene symbols, whatever the organism studied; row order is not kept.

Column: Supplemental_Figures_S1-S7_Legends.pdf-4-SERPIN
Genes (5): BMP1, COL5A1, SRPX, TPM1, TPST2

Column: Supplemental_TableS1.xlsx-Tabelle1-Gene_names
Genes (2245): AAAS, AAR2, AARS1, AASDHPPT, AATF, ABCB7, ABCD3, ABCE1, ABCF1, ABCF2, ABLIM1, ABLIM3, ABRAXAS2, ABT1, ACACA, ACAD10, ACAD9, ACBD3, ACIN1, ACLY, ACOT9, ACP1, ACSL3, ACTB, ACTC1, ACTG1, ACTL6A, ACTN1, ACTN4, ACTR10, ACTR1A, ACTR2, ACTR3, ADAR, ADD1, ADD3, ADGRA3, ADNP, ADRM1, AFAP1, AFG2A, AFG2B, AFG3L2, AGPS, AHCTF1, AHCY, AHNAK, AHSA1, AIFM1, AIMP1, AIMP2, AIP, AK2, AKAP17A, AKAP8, AKAP8L, ALDH16A1, ALDH18A1, ALDH1A1, ALDH3A2, ALDH3B1, ALDH9A1, ALDOA, ALG1, ALKBH5, ALYREF, AMBRA1, ANAPC1, ANAPC5, ANAPC7, ANGPTL2, ANLN, ANTKMT, ANTXR1, ANXA1, AP1G1, AP1M1, AP1S1, AP2A1, AP2B1, AP2M1, AP2S1, AP3B1, AP3D1, AP3M1, AP3M2, AP4M1, AP5B1, APOBEC3C, APOL2, APRT, AQR, ARAF, ARAP3, ARCN1, ARGLU1, ARHGAP11A, ARHGAP21, ARHGAP23, ARHGDIA, ARHGEF1, ARHGEF11, ARHGEF17, ARHGEF2, ARHGEF40, ARL6IP4, ARPC1B, ARPC2, ARPC3, ARPC5L, ASCC1, ASCC2, ASCC3, ASF1A, ASNS, ASPH, ASPM, ATAD3A, ATAD3B, ATM, ATP1A1, ATP1B3, ATP2A2, ATP5F1A, ATP5F1B, ATP5F1C, ATP5ME, ATP5MF, ATP5MG, ATP5PB, ATP5PD, ATP5PO, ATP6V0A1, ATP6V1A, ATP6V1F, ATR, ATXN10, ATXN2L, AUP1, AURKA, AURKAIP1, AURKB, AXL, BABAM2, BAG1, BAG2, BAG3, BAG5, BAIAP2, BAIAP2L1, BANF1, BASP1, BAX, BAZ1A, BCAP31, BCAR1, BCAR3, BCAS2, BCCIP, BCLAF1, BIRC5, BLM, BOLA2, BOP1, BRAT1, BRCA2, BRCC3, BRD7, BRD9, BRIP1, BRIX1, BSG, BTAF1, BTBD9, BTF3, BUB3, BUD23, BUD31, BYSL, BZW1, C11orf98, C19orf53, C1QA, C1QBP, C1R, C1orf174, C1orf35, C2CD5, C3, C5orf34, CAAP1, CACNA2D1, CACTIN, CACYBP, CAD, CALD1, CALML5, CALR, CALU, CAMK2D, CAMK2G, CAND1, CANX, CAP1, CAPN15, CAPN2, CAPN5, CAPN6, CAPNS1, CAPZA1, CAPZA2, CAPZB, CARM1, CASP14, CAVIN1, CBFB, CBLL1, CBX3, CBX4, CBX6, CBX8, CC2D1A, CC2D2A, CCAR1, CCAR2, CCDC12, CCDC124, CCDC137, CCDC47, CCDC50, CCDC59, CCDC71L, CCDC85B, CCDC86, CCNB1, CCNT1, CCT2, CCT3, CCT4, CCT5, CCT6A, CCT7, CCT8, CD109, CD44, CD55, CD58, CD59, CDC123, CDC20, CDC37, CDC40, CDC42, CDC42BPA, CDC42BPB, CDC42EP1, CDC5L, CDC6, CDC7, CDC73, CDCA8, CDK13, CDK17, CDK4, CDK5RAP1, CDK6, CDK9, CDKAL1, CEBPZ, CENATAC, CENPV, CEP131, CEP170, CEP192, CEP250, CEP55, CEP78, CEP95, CERK, CETN2, CFL1, CFL2, CHAF1B, CHCHD3, CHD1, CHD4, CHERP, CHLSN, CHP1, CHPF, CHPF2, CHST14, CHTF18, CHTOP, CHUK, CIAO2B, CINP, CISD1, CISD3, CKAP4, CKAP5, CLINT1, CLK1, CLK3, CLPB, CLPX, CLTA, CLTC, CMAS, CMC1, CMSS1, CNN2, CNOT1, CNOT11, CNOT12, CNOT2, CNOT8, CNP, COG1, COIL, COL1A1, COL3A1, COLGALT1, COMT, COPA, COPB1, COPB2, COPE, COPG1, COPG2, COPS2, COPZ1, CORO1B, CORO1C, CORO2A, CORO2B, COX4I1, COX5A, COX5B, COX6C, COX7A2, COXFA4, CPNE3, CPSF1, CPSF2, CPSF3, CPSF4, CPSF6, CPT1A, CRABP2, CRNKL1, CRTAP, CSDE1, CSNK1G3, CSTF1, CTAG1B, CTAG2, CTBP1, CTCF, CTNNA1, CTNNB1, CTNNBL1, CTNND1, CTPS1, CTR9, CTSB, CTSD, CTTN, CTU2, CUL1, CUL2, CUL3, CUL4A, CUL4B, CUL7, CWC25, CWC27, CWF19L1, CXXC1, CYC1, CYCS, CYFIP1, DAP3, DAPK3, DARS1, DARS2, DBN1, DCAF1, DCAF10, DCAF13, DCAF7, DCAF8, DCTN2, DCTN4, DCTN5, DCTN6, DCUN1D3, DDA1, DDB1, DDOST, DDX1, DDX10, DDX17, DDX18, DDX21, DDX23, DDX24, DDX27, DDX28, DDX31, DDX39A, DDX41, DDX42, DDX46, DDX47, DDX49, DDX5, DDX50, DDX51, DDX52, DDX54, DDX55, DDX56, DDX59, DDX6, DECR2, DEK, DENND2B, DENND3, DGKE, DHX15, DHX16, DHX29, DHX30, DHX33, DHX35, DHX36, DHX37, DHX38, DHX8, DHX9, DIAPH1, DIMT1, DIXDC1, DKC1, DLD, DLST, DMAC2, DMAP1, DMWD, DNA2, DNAJA1, DNAJA2, DNAJA3, DNAJA4, DNAJB1, DNAJB11, DNAJB12, DNAJB14, DNAJB4, DNAJB6, DNAJC10, DNAJC11, DNAJC16, DNAJC3, DNAJC7, DNAJC9, DNLZ, DNM1L, DNMBP, DNMT1, DNTTIP2, DOCK6, DOCK7, DPF2, DPM1, DPP8, DPP9, DPY30, DPYD, DPYSL2, DPYSL3, DRG1, DSC1, DSG1, DSP, DST, DSTN, DTL, DTWD2, DUSP11, DVL2, DYNC1H1, DYNC1I2, DYNC2H1, DYNLL1, DYNLT1, EARS2, EBNA1BP2, ECD, ECSIT, EDC3, EEF1B2, EEF1D, EEF1G, EEF2, EFHD2, EFR3A, EFTUD2, EHD4, EHMT1, EIF2A, EIF2AK4, EIF2B1, EIF2B3, EIF2B4, EIF2B5, EIF2S1, EIF2S2, EIF3A, EIF3B, EIF3D, EIF3E, EIF3F, EIF3G, EIF3H, EIF3I, EIF3J, EIF3K, EIF3L, EIF3M, EIF4A1, EIF4A3, EIF4E, EIF4E2, EIF4G1, EIF5, EIF5B, EIF6, ELAC2, ELAVL1, ELOB, ELOC, ELP1, ELP2, ELP3, ELP5, EMD, EME1, EMG1, EMILIN1, EML3, ENDOG, ENO1, ENY2, EP400, EPB41L2, EPB41L4B, EPB41L5, EPHA2, EPRS1, ERAL1, ERBIN, ERCC2, ERCC3, ERH, ERI1, ERLIN1, ERP44, ESYT1, ESYT2, ETFA, ETFB, ETV3, EWSR1, EXOC4, EXOC5, EXOC6, EXOC6B, EXOC8, EXOSC10, EXOSC2, EXOSC3, EXOSC4, EXOSC6, EXOSC7, EXOSC9, FAF2, FAM107B, FAM111B, FAM120A, FAM133B, FAM32A, FAM91A1, FANCA, FAR1, FARP1, FARP2, FARSA, FARSB, FASN, FASTKD2, FASTKD5, FAU, FBL, FBXL6, FBXO3, FBXO46, FCF1, FDFT1, FEN1, FGF5, FHL2, FHOD1, FHOD3, FIP1L1, FIZ1, FKBP10, FKBP4, FKBP8, FLII, FLNA, FLNB, FLNC, FLOT1, FLOT2, FMNL2, FMNL3, FN1, FN3KRP, FNDC3A, FNDC3B, FOXK1, FOXRED1, FOXRED2, FRG1, FRMD5, FRMD6, FSCN1, FTL, FTSJ3, FUBP3, FUS, FXR1, FXR2, G3BP1, G3BP2, G6PD, GADD45GIP1, GAK, GALK1, GANAB, GAPDH, GAR1, GART, GAS2L1, GAS2L3, GATAD2A, GATAD2B, GCN1, GDI2, GEM, GEMIN4, GEMIN5, GET3, GFM2, GFPT1, GFPT2, GGCX, GIGYF2, GJA1, GLE1, GLG1, GLI4, GLIPR2, GLMN, GLUD1, GLYR1, GMPPA, GMPS, GNA11, GNA13, GNAI1, GNAI2, GNAI3, GNAS, GNB1, GNB2, GNB4, GNG11, GNG12, GNL2, GNL3, GNL3L, GNPAT, GOLGA2, GOLGA7, GOPC, GPAM, GPATCH4, GPN1, GPS1, GPX1, GRN, GRWD1, GSE1, GSK3B, GSN, GTF2B, GTF2F1, GTF2F2, GTF2I, GTF3A, GTF3C1, GTF3C2, GTF3C3, GTF3C4, GTF3C5, GTPBP4, GTPBP6, GUCY1B1, H1-10, H1-2, H1-3, H1-4, H1-5, H2AX, H2BC14, H2BC21, H4C1, HACL1, HACL2, HADHA, HADHB, HAT1, HAUS1, HAUS2, HAUS3, HAUS4, HAUS5, HAUS6, HAUS7, HAUS8, HAX1, HCCS, HCFC1, HDAC1, HDAC2, HDAC3, HDHD5, HDLBP, HEATR1, HEATR3, HECTD1, HELLS, HELZ, HELZ2, HERC1, HERC2, HERC4, HGF, HGH1, HHIPL2, HIF1AN, HIGD1A, HIRA, HJURP, HK1, HK2, HMGA1, HMGA2, HMGXB4, HNRNPA0, HNRNPA1, HNRNPA2B1, HNRNPA3, HNRNPAB, HNRNPC, HNRNPD, HNRNPF, HNRNPH1, HNRNPH2, HNRNPK, HNRNPL, HNRNPM, HNRNPR, HNRNPU, HNRNPUL1, HOXA5, HOXC4, HP1BP3, HPRT1, HPS3, HPS6, HRAS, HS2ST1, HSD17B10, HSD17B12, HSD17B4, HSDL2, HSP90AA1, HSP90AB1, HSP90B1, HSPA4, HSPA5, HSPA8, HSPA9, HSPB1, HSPB8, HSPBP1, HSPD1, HSPE1, HSPH1, HTRA2, HUWE1, IARS1, IARS2, IDE, IFI16, IFT140, IFT56, IGBP1, IGF2BP1, IGF2BP3, IGF2R, IK, IKBIP, IKZF4, ILF2, ILF3, ILK, IMMT, IMP3, IMP4, IMPDH2, INCENP, INF2, ING5, INPPL1, INTS1, INTS11, INTS12, INTS14, INTS6, IPO4, IPO5, IQGAP1, IQGAP3, IQSEC1, IRAK1, IRAK2, ITGA3, ITPKA, ITPR2, ITPRID2, ITPRIP, IWS1, JAK1, JUP, KANK2, KANSL2, KARS1, KATNA1, KCMF1, KCTD10, KDM1A, KEAP1, KGD4, KHDRBS1, KHSRP, KIAA1671, KIF11, KIF14, KIF20B, KIF23, KIF2A, KIF2C, KIF4A, KIF5B, KIFC1, KIFC3, KLF10, KLF12, KLF16, KLF2, KLF4, KLHDC2, KLHL21, KLHL26, KNOP1, KPNA1, KPNA2, KPNA4, KPNA6, KPNB1, KRR1, KRT1, KRT18, KTN1, L2HGDH, L3MBTL3, LAMA5, LAMTOR1, LAMTOR4, LAMTOR5, LANCL1, LANCL2, LARP1, LARP4, LARP4B, LARP7, LARS1, LAS1L, LBR, LCMT2, LDHA, LDHB, LEO1, LGALS1, LGALS3BP, LIMA1, LIMCH1, LIMS1, LIN7C, LLGL1, LLPH, LMNA, LMNB1, LMNB2, LMO7, LONP1, LONP2, LOXL1, LOXL2, LPCAT1, LPCAT2, LPCAT4, LRBA, LRCH1, LRCH2, LRCH3, LRP1, LRPPRC, LRRC17, LRRC41, LRRC59, LRRFIP2, LRWD1, LSAMP, LSG1, LSM12, LSM14B, LTAP1, LTV1, LUC7L, LUC7L2, LUC7L3, LUZP1, LYAR, LYN, LYZ, LZTS2, MACF1, MACROH2A1, MADD, MAEA, MAFG, MAGEB2, MAGEC1, MAGED1, MAGED2, MAGEE1, MAGOHB, MAK16, MAN1B1, MAP1B, MAP2K7, MAP3K6, MAP4K4, MAP7D1, MAP7D3, MAP9, MAPK1, MARCHF7, MARCKS, MARCKSL1, MARK3, MAT2A, MATN2, MATR3, MAZ, MB21D2, MBD1, MBD3, MCCC2, MCM2, MCM3, MCM3AP, MCM4, MCM5, MCM6, MCM7, MCM8, MCMBP, MDH2, MDN1, MECOM, MED1, MED16, MED17, MED19, MED23, MEPCE, METAP2, METTL13, METTL17, METTL3, MFAP1, MGRN1, MGST1, MICAL2, MICAL3, MICU1, MICU2, MID1, MIF, MIIP, MIOS, MLF2, MLH1, MME, MMP14, MMS19, MOGS, MORF4L1, MORF4L2, MOV10, MPG, MPHOSPH10, MPRIP, MRE11, MRFAP1, MRM1, MRM3, MRPL13, MRPL14, MRPL15, MRPL16, MRPL17, MRPL19, MRPL22, MRPL23, MRPL24, MRPL27, MRPL28, MRPL3, MRPL30, MRPL32, MRPL33, MRPL34, MRPL36, MRPL37, MRPL38, MRPL4, MRPL40, MRPL41, MRPL43, MRPL46, MRPL47, MRPL50, MRPL53, MRPL9, MRPS11, MRPS12, MRPS14, MRPS15, MRPS16, MRPS18B, MRPS2, MRPS21, MRPS22, MRPS23, MRPS25, MRPS26, MRPS27, MRPS28, MRPS30, MRPS33, MRPS34, MRPS35, MRPS6, MRPS7, MRPS9, MRTO4, MSH2, MSH6, MSN, MSTO1, MT-CO2, MTA1, MTA2, MTA3, MTCH1, MTCH2, MTCL2, MTDH, MTFR1, MTG2, MTHFD1, MTHFD1L, MTHFD2, MTR, MTREX, MUS81, MVB12A, MYADM, MYBBP1A, MYCBP2, MYH10, MYH14, MYH9, MYL12A, MYL6, MYL6B, MYLK, MYO18A, MYO19, MYO1B, MYO1C, MYO1E, MYO5A, MYO6, MYO9A, MYO9B, MYOF, NAA10, NACA, NAE1, NAP1L1, NAP1L4, NARS1, NAT10, NCAPD2, NCAPD3, NCAPG, NCAPG2, NCBP1, NCDN, NCKAP1, NCLN, NCOA4, NDC1, NDOR1, NDUFA10, NDUFA12, NDUFA13, NDUFA5, NDUFA9, NDUFAF3, NDUFB10, NDUFB11, NDUFB4, NDUFS1, NDUFS2, NDUFS3, NDUFS7, NEFL, NEK7, NELFB, NEMF, NEXN, NF2, NFIC, NFKBIL1, NFS1, NFXL1, NGDN, NHP2, NIBAN1, NIBAN2, NIFK, NIPSNAP1, NIPSNAP2, NKAPD1, NKRF, NKTR, NMD3, NMT1, NOA1, NOB1, NOC2L, NOC3L, NOC4L, NOL10, NOL11, NOL12, NOL6, NOL7, NOL9, NOLC1, NOM1, NOMO1, NONO, NOP10, NOP14, NOP16, NOP2, NOP53, NOP56, NOP58, NPEPPS, NPHP4, NPLOC4, NPM1, NPM3, NPRL3, NQO1, NR0B1, NR2F2, NR3C1, NSA2, NSD2, NSMCE3, NSUN2, NSUN4, NSUN5, NT5DC2, NT5E, NTHL1, NTPCR, NUBP2, NUCLEOLIN, NUDC, NUDCD3, NUDT21, NUF2, NUFIP2, NUMA1, NUP107, NUP133, NUP153, NUP155, NUP160, NUP188, NUP205, NUP214, NUP37, NUP42, NUP43, NUP50, NUP54, NUP62, NUP85, NUP88, NUP93, NUP98, NUSAP1, NXF1, NXT2, OBI1, OBSL1, ODR4, OGDH, OIP5, OLFML3, OPA1, OSBPL8, OXA1L, P4HA1, P4HA2, P4HB, PA2G4, PAAF1, PABPC4, PACSIN3, PAF1, PAFAH1B1, PAICS, PAK1IP1, PAK2, PALLD, PALM2AKAP2, PANK4, PAPSS2, PARP1, PATZ1, PAWR, PAXIP1, PBDC1, PBRM1, PCBP1, PCBP2, PCDH10, PCGF6, PCID2, PCM1, PCMT1, PCNA, PCOLCE, PCYT1A, PDAP1, PDCD11, PDCD2, PDCD2L, PDE12, PDE8A, PDHA1, PDHB, PDIA3, PDIA6, PDLIM4, PDLIM7, PDS5A, PDS5B, PDXDC1, PDZD11, PELO, PELP1, PES1, PEX1, PEX6, PFAS, PFDN1, PFDN2, PFDN4, PFDN5, PFDN6, PFKM, PFKP, PFN1, PFN2, PGAM5, PGD, PGK1, PGP, PHB1, PHB2, PHF14, PHF20L1, PHF5A, PHF6, PHGDH, PHLDA1, PHLDA2, PHLDB2, PI4K2B, PI4KA, PIAS1, PIK3C3, PIK3R4, PIP5K1A, PISD, PITRM1, PJA2, PKM, PLAT, PLAUR, PLCB3, PLCD3, PLEC, PLEKHA2, PLEKHA5, PLEKHG3, PLEKHG4, PLEKHH3, PLEKHO1, PLK1, PLOD1, PLOD3, PLRG1, PLS3, PML, PMPCB, PNKD, PNN, PNO1, PNPLA6, POC1A, POLD1, POLDIP2, POLE, POLR1A, POLR1B, POLR1C, POLR1D, POLR1E, POLR1G, POLR2A, POLR2B, POLR2C, POLR2E, POLR2H, POLR2K, POLR3A, POLR3B, POLR3D, POLR3E, POLRMT, POM121C, PON2, POP1, POP4, PPAT, PPHLN1, PPIA, PPIB, PPIH, PPIL1, PPIL2, PPP1CA, PPP1CB, PPP1CC, PPP1R12A, PPP1R12B, PPP1R15B, PPP1R18, PPP1R9A, PPP1R9B, PPP2CA, PPP2R1A, PPP2R2A, PPP2R5C, PPP3CB, PPP6C, PPP6R1, PQBP1, PRAME, PRC1, PRDX1, PRDX2, PRDX4, PRDX6, PRIM1, PRIM2, PRKAA1, PRKAG1, PRKAR1A, PRKAR2A, PRKCI, PRKDC, PRMT1, PRMT5, PRNP, PRP4K, PRPF19, PRPF3, PRPF31, PRPF38A, PRPF4, PRPF40A, PRPF6, PRPF8, PRR11, PRRC2C, PSMA1, PSMA2, PSMA3, PSMA4, PSMA5, PSMA6, PSMA7, PSMB1, PSMB2, PSMB4, PSMB5, PSMB6, PSMB7, PSMC1, PSMC2, PSMC3, PSMC4, PSMC5, PSMC6, PSMD1, PSMD10, PSMD11, PSMD12, PSMD13, PSMD14, PSMD2, PSMD3, PSMD4, PSMD6, PSMD7, PSMD8, PSMD9, PSMG1, PTBP1, PTCD3, PTDSS1, PTGES3, PTMS, PTN, PTPMT1, PTPN14, PTPN23, PTRH2, PUF60, PUM3, PUS1, PWP1, PWP2, PXDN, PXN, PYCR1, PYCR2, PYCR3, PYGL, QSOX1, QTRT1, RAB10, RAB13, RAB14, RAB21, RAB35, RAB3GAP2, RAB5C, RAB7A, RACGAP1, RACK1, RAD21, RAD50, RAE1, RAF1, RAI1, RAI14, RALA, RALB, RALY, RAN, RANBP2, RANBP9, RAP2B, RAP2C, RARS1, RARS2, RAVER1, RBBP4, RBBP6, RBBP7, RBFA, RBM14, RBM15, RBM22, RBM23, RBM25, RBM27, RBM28, RBM39, RBM7, RBM8A, RBMX, RBMX2, RBPMS, RBX1, RCC1, RCC1L, RCC2, RCCD1, RCN1, RCN2, RCOR1, RDH10, RECQL4, REXO4, RFC1, RFC2, RFC3, RFC4, RFC5, RFWD3, RGP1, RHOBTB3, RHOT2, RICTOR, RIF1, RIN1, RING1, RIOK2, RIOX1, RIOX2, RMP24, RNASEH2A, RNF138, RNF213, RNF41, RNF5, RNGTT, RNH1, RNMT, RNPS1, RO60, RP2, RP9, RPA1, RPAP1, RPAP3, RPF1, RPF2, RPL10, RPL10A, RPL11, RPL12, RPL13, RPL14, RPL15, RPL18, RPL18A, RPL19, RPL21, RPL22, RPL22L1, RPL23, RPL23A, RPL24, RPL26, RPL26L1, RPL27, RPL27A, RPL28, RPL29, RPL3, RPL30, RPL31, RPL32, RPL34, RPL35, RPL35A, RPL36, RPL36AL, RPL37, RPL37A, RPL38, RPL4, RPL5, RPL6, RPL7, RPL7A, RPL7L1, RPL8, RPL9, RPLP1, RPLP2, RPN1, RPP25L, RPP30, RPS11, RPS12, RPS13, RPS14, RPS15, RPS15A, RPS16, RPS17, RPS18, RPS19, RPS19BP1, RPS2, RPS20, RPS21, RPS23, RPS24, RPS25, RPS27, RPS27A, RPS27L, RPS28, RPS29, RPS3, RPS3A, RPS4X, RPS5, RPS6, RPS6KA3, RPS6KA4, RPS7, RPS8, RPS9, RPSA, RPTOR, RPUSD3, RPUSD4, RRAS, RRAS2, RRBP1, RRM1, RRM2, RRP1, RRP12, RRP15, RRP1B, RRP36, RRP8, RRP9, RRS1, RSAD1, RSBN1L, RSL1D1, RSL24D1, RSPO3, RSPRY1, RSRC1, RSRC2, RSU1, RTCB, RTF1, RTN4, RTRAF, RUNX2, RUSF1, RUVBL1, RUVBL2, S100A13, S100A16, S100A8, S100A9, SACK1D, SACM1L, SACS, SAFB, SAMD1, SAMM50, SAP18, SAP30, SAP30BP, SARS2, SART1, SCAF1, SCAF4, SCCPDH, SCFD1, SCO2, SCRIB, SDAD1, SDC1, SDF2, SDF2L1, SDF4, SDHA, SDHB, SEC13, SEC16A, SEC23A, SEC23B, SEC23IP, SEC24A, SEC24B, SEC24C, SEC24D, SEC31A, SEC61A1, SEC61B, SEH1L, SEMA3A, SEMA3C, SEMA7A, SENP1, SERBP1, SERF2, SERPINE1, SERPINE2, SERPINH1, SF1, SF3A1, SF3A2, SF3A3, SF3B1, SF3B2, SF3B3, SF3B5, SF3B6, SFPQ, SFRP1, SFXN1, SFXN2, SFXN3, SGPL1, SH3BP4, SHCBP1, SHMT2, SIPA1L1, SIRT7, SKIC2, SKIC3, SKP1, SKP2, SLC16A1, SLC1A5, SLC25A1, SLC25A11, SLC25A12, SLC25A13, SLC25A15, SLC25A19, SLC25A20, SLC25A22, SLC25A3, SLC25A40, SLC25A5, SLC25A6, SLC27A4, SLC2A1, SLC30A7, SLC39A7, SLC3A2, SLC7A11, SLC7A5, SLFN12, SLIRP, SLTM, SLX9, SMAD2, SMARCA1, SMARCA4, SMARCA5, SMARCB1, SMARCC1, SMARCC2, SMARCD2, SMARCD3, SMARCE1, SMC1A, SMC2, SMC3, SMC4, SMC5, SMC6, SMCHD1, SMG8, SMG9, SMIM26, SMNDC1, SMPD4, SMU1, SNAP23, SNAP29, SNAP47, SND1, SNIP1, SNRNP200, SNRNP40, SNRNP70, SNRPA, SNRPA1, SNRPB2, SNRPD1, SNRPD2, SNRPD3, SNRPE, SNRPF, SNTB1, SNTB2, SNU13, SNW1, SNX1, SNX17, SNX5, SNX6, SON, SP110, SP140L, SP3, SPATS2, SPATS2L, SPCS2, SPECC1, SPHK2, SPOUT1, SPSB3, SPTAN1, SPTBN1, SPTBN2, SPTLC1, SPTLC2, SQSTM1, SREK1, SREK1IP1, SRFBP1, SRGAP2, SRM, SRP14, SRP19, SRP68, SRP72, SRP9, SRPK1, SRPK2, SRPRA, SRPRB, SRRM1, SRRM2, SRRT, SRSF1, SRSF10, SRSF11, SRSF2, SRSF3, SRSF6, SRSF7, SRSF9, SSB, SSBP1, SSH1, SSR4, SSRP1, SSX2IP, ST7, STAT1, STAU1, STEEP1, STIP1, STK3, STOML2, STRAP, STRN, STUB1, SUB1, SUGP2, SUGT1, SUPT16H, SUPT4H1, SUPT5H, SUPT6H, SURF6, SYDE1, SYNCRIP, SYNPO, SYNPO2, SYTL2, SZT2, TAB1, TAB2, TAB3, TAF10, TAF15, TAF1B, TAF2, TAF3, TAF4, TAF6L, TAF8, TAGLN2, TANGO6, TAOK2, TARDBP, TARS1, TARS2, TASOR, TBC1D15, TBC1D24, TBC1D4, TBCD, TBK1, TBL1XR1, TBL2, TBL3, TBX2, TCAF1, TCEAL1, TCEAL4, TCERG1, TCOF1, TCP1, TCP11L1, TDP2, TECR, TEDC1, TELO2, TENT5A, TEX10, TFAM, TFB1M, TFB2M, TFPI2, TFRC, TGFB1, TGFBI, TGM2, THAP11, THEM6, THOC2, THOC3, THOC5, THOC6, THRAP3, THUMPD3, THY1, THYN1, TIGD5, TIMM21, TIMM29, TIMM50, TIMP3, TJP1, TJP2, TK1, TKT, TLN1, TMA16, TMEM126A, TMEM201, TMEM209, TMEM263, TMEM33, TMLHE, TMOD2, TMOD3, TMPO, TMX3, TMX4, TNC, TNS1, TNS2, TOE1, TOLLIP, TOM1, TOM1L2, TOP1, TOP2A, TOP2B, TOR1AIP1, TOR4A, TPI1, TPM1, TPM2, TPM3, TPM4, TPP2, TPRN, TRA2A, TRA2B, TRABD, TRAF2, TRAF7, TRAP1, TRHDE, TRIM21, TRIM25, TRIM26, TRIM27, TRIM28, TRIM32, TRIM37, TRIM56, TRIM65, TRIO, TRIOBP, TRIP12, TRIP13, TRIP6, TRMT1, TRMT10C, TRMT112, TRMT1L, TRMT2A, TRMU, TROAP, TRRAP, TSEN34, TSLIG3A, TSPYL1, TSR1, TSR3, TTC31, TTC38, TTC4, TTC5, TTC8, TUBA1A, TUBA1B, TUBA1C, TUBB, TUBB2A, TUBB3, TUBB4B, TUBB6, TUBGCP2, TUBGCP3, TUFM, TWF1, TXLNA, TXN, TXNDC5, TXNRD1, TYK2, TYMS, U2AF1, U2AF2, U2SURP, UACA, UBA1, UBAC2, UBAP2L, UBL5, UBR4, UBR5, UBTD1, UBTF, UCHL5, UCK2, UCKL1, UFD1, UGGT1, UHRF1, UIMC1, UMPS, UNC119B, UNC45A, UPF1, UPF3A, UPF3B, UQCC3, UQCRC2, UQCRH, UQCRQ, URB2, URGCP, USP10, USP11, USP15, USP19, USP22, USP39, USP54, USP7, USP9X, UTP11, UTP14A, UTP15, UTP18, UTP20, UTP23, UTP25, UTP3, UTP4, UTP6, UTRN, VAPA, VAPB, VARS1, VASP, VBP1, VCL, VCP, VDAC1, VDAC2, VEZF1, VIM, VIRMA, VPS13A, VPS13B, VPS13C, VPS16, VPS18, VPS33A, VPS39, VPS41, VPS45, VPS53, VPS72, VWA8, WASHC4, WBP11, WDR1, WDR12, WDR18, WDR19, WDR26, WDR3, WDR33, WDR35, WDR36, WDR43, WDR46, WDR48, WDR5, WDR55, WDR59, WDR6, WDR74, WDR75, WDR76, WDR77, WDR81, WDR82, WDR83, WDR89, WRNIP1, XAB2, XPO1, XPO5, XRCC3, XRCC5, XRCC6, XRN1, XRN2, YBX1, YBX3, YEATS4, YES1, YME1L1, YTHDC1, YTHDF2, YTHDF3, YWHAB, YWHAE, YWHAG, YWHAH, YWHAQ, YWHAZ, ZBTB38, ZC3H18, ZC3HAV1, ZCCHC17, ZCCHC3, ZCCHC8, ZGPAT, ZKSCAN1, ZMYM2, ZNF134, ZNF24, ZNF275, ZNF281, ZNF319, ZNF320, ZNF326, ZNF444, ZNF512, ZNF524, ZNF579, ZNF592, ZNF593, ZNF598, ZNF622, ZNF638, ZNF668, ZNF687, ZNF740, ZNF771, ZNF787, ZNF800, ZNG1A, ZNHIT2, ZNHIT6, ZYX
